Paper: PMC10671305
Gene lists read by software from the paper's tables and supplementary files (Rummagene). Names were converted to human gene symbols, whatever the organism studied; row order is not kept.

Column: genes-14-02001.nxml--Models_of_Regulating_EMT
Caption: cancer progression provide various targets for novel therapeutic strategies in cancer management (summarized in **Table 1**)  Alternative splicing in EMT in cancerSpecific alternative splicing patternsRONCD44CTNND1ARHGEF11CCND1ARZAPMBNL1Splicing regulatorsRBFOX2SR proteinshnRNPsNOVA
Genes (9): ARHGEF11, RBFOX2, CTNND1, AR, CD44, MST1R, CCND1, MBNL1, ZC3HAV1
